Paper: PMC4677237
Gene lists read by software from the paper's tables and supplementary files (Rummagene). Names were converted to human gene symbols, whatever the organism studied; row order is not kept.

Column: OMCL2016-1958174.nxml--Symbol
Caption: I and phase II drug-metabolizing enzymes [10, 11], but also multidrug-resistance-associated protein transporters [12] (**Table 1**)  Genes regulated by Nrf2 in mice and humansAntioxidant genesGCLCGCLMGLRXGPX2GPX4GSR1SLC6A9SLC7A11PRDX1-6SRXN1TXN1TXNRD1HO-1-related genesHMOX1BLVRABLVRBFECHFTH1FTHL12-17FTL1Detoxifying enzymesNQO1GSTA1GSTM1GSTP1UGT1A1UGT2B7Drug transportersABCB6ABCC1ABCC2ABCC3ABCC4ABCC5
Genes (27): GPX2 BLVRA GSTA1 FTH1 GPX4 SLC7A11 GLRX UGT1A1 SLC6A9 HMOX1 GCLM ABCC4 TXNRD1 FECH TXN GCLC ABCC3 ABCC5 ABCC2 BLVRB UGT2B7 GSTP1 ABCB6 SRXN1 NQO1 GSTM1 ABCC1
